Paper: PMC10758871
Source: Rummagene, which extracts columns of genes from supplementary tables. Genes are given as human symbols even where the study used another organism, and not in the table's order.

Column: main.nxml--No
Caption: and Fig. 7 evidently indicated that guidelines 3–7 received high usefulness scores during mid-interaction. **Table 10**  Experts’ evaluation of each guidelineG1G2G3G4G5G6G7G8G9G10G11G12
Genes (7): PRB3, BAG6, GPANK1, WHR1, MSH5, CLIC1, C6orf47
